Source: Rummagene, which extracts columns of genes from supplementary tables. Genes are given as human symbols even where the study used another organism, and not in the table's order.

Genes (10): FLT1, FGFR4, PIK3CA, TLR3, PDGFD, FLT4, EGFR, CXCL12, COL18A1, VEGFA
Column: v1.xml-Table_2-Unnamed_0

Genes (8): TLR3, EGFR, PIK3CA, PDGFD, IL10, LZTS1, FLT1, FGFR4
Column: v1.xml-Table_3-Unnamed_0

Paper: PMC3708315
